Paper: PMC11950403
Source: Rummagene, which extracts columns of genes from supplementary tables. Genes are given as human symbols even where the study used another organism, and not in the table's order.

Column: 41598_2025_Article_95099.nxml-Table_6-Genes_within_200_kb_range
Genes (11): EBF1, DYNC2H1, FYB1, VPS13C, MAPRE2, PTPN3, ABTB3, LARGE1, GRID1, ALMS1, ZNF536

Column: 41598_2025_95099_MOESM2_ESM.xlsx-Sayfa1-Reported_cadidate_genes
Genes (140): CEP290, KCNK5, PLCE1, THG1L, MASP1, MX2, BACH1, KANSL2, EEIG2, CFAP74, TFEC, ESRP1, EIF2S2, BICDL1, SLC35A1, KCNK16, NEFH, KCNK17, EPHA5, CDC27, KRTCAP3, ULK4, FAT3, PIK3R4, SLIT3, TCF4, TMEM52, TRIM9, PDZRN3, LDAH, MORN1, CFAP61, SEPTIN7, TLR2, ZNF644, TMC1, SOX30, ACKR1, PLA2R1, MC5R, EXT1, TRIM2, PRKCZ, FAAP20, ZBTB8A, S100PBP, TENT5A, RERE, MGMT, RAB3C, RTP4, PPP1R3D, ARHGAP15, SYNC, DDX47, ZNF804A, RNF175, EBF1, ABCC8, KIF16B, GCFC2, SLC25A5, SKI, EIF2AK2, PTPN3, ALMS1, WASL, ZNF536, THNSL2, VPS13C, DYNC2H1, HPCA, ALX4, KRTAP6-1, SLC45A1, YARS1, TSPEAR, BEND6, MACROD2, CLINT1, CALML6, MND1, MAPRE2, PTH2R, LPP, ABTB3, RALY, ZHX2, RBBP4, FOXI3, FNDC5, ZMAT5, N4BP2, LCORL, TSLIG1, EPAS1, CCNY, AFAP1, TARS3, STXBP5L, MC2R, EGFR, TMTC3, MUC4, GHR, NBEA, CREM, HAS2, BNC1, ROBO2, LSM11, MTR, IL38, SOX2, SAYSD1, NHSL3, IRF8, RNF19B, CADM3, TPTE2, ARID1A, MAT1A, LARGE1, SLC4A11, HLF, DPYD, BAG3, HECW1, AAK1, GPRC5A, GRID1, TMEM54, FYB1, GABRD, SEPHS1, PREP, YWHAZ, ANKRD42, SGCD, PRIM2
